Paper: PMC10958415
Gene lists read by software from the paper's tables and supplementary files (Rummagene). Names were converted to human gene symbols, whatever the organism studied; row order is not kept.

Column: main.nxml-Table_1-Gene
Genes (7): NFKB1 MAPK14 IKBKB GAPDH MAPK1 MAPK8 IL6
